Paper: PMC4119836
Gene lists read by software from the paper's tables and supplementary files (Rummagene). Names were converted to human gene symbols, whatever the organism studied; row order is not kept.

Column: v1.xml-Table_2-Nearest_gene
Genes (5): SOX5 MTCL3 IGFBP7 LANCL2 CDCP1
